Source: Rummagene, which extracts columns of genes from supplementary tables. Genes are given as human symbols even where the study used another organism, and not in the table's order.

Genes (30): IL33 CCR3 IL10 YWHAZ RETNLB MUC1 IL17A RPL4 ELANE FOXP3 GAPDH IL12A EPX IL5 RORC IFNG IL13 CCL11 MUC2 MUC5AC IL12B B2M ARG1 HMBS CCL2 C3 GATA3 ITLN2 MRC1 IL4
Column: pntd.0002138.s001.docx-0-Gene
Caption: [12], or taken from the PIN database (http://199.133.11.115/fmi/iwp/cgi?-db=PINdb&-loadframes). For a list of primers, see **Table S1**  Primer sequences. (DOCX)  Click here for additional data file

Paper: PMC3605247
